Source: Rummagene, which extracts columns of genes from supplementary tables. Genes are given as human symbols even where the study used another organism, and not in the table's order.

Genes (5): GAPDH, IL13, IL17A, IL4, IL6
Column: v1.xml-Table_2-Human_target

Paper: PMC13549866
